Paper: PMC6347778
Source: Rummagene, which extracts columns of genes from supplementary tables. Genes are given as human symbols even where the study used another organism, and not in the table's order.

Column: 13054_2019_2313_MOESM6_ESM.xls-Sheet1-Table_S3_Genetic_variants_associated_with_sepsis_risk_in_meta-analyses_of_all_available_data
Caption: In total, 389 meta-analyses were performed for 7**6**  Table S3. Genetic variants associated with the risk of sepsis in the meta-analyses of all available data. (XLS 125 kb)
Genes (39): ACE, BPI, CD14, CD58, CXCL1, CXCL12, CXCL8, DEFB1, FCGR2A, IFNG, IL10, IL12B, IL18, IL1A, IL1B, IL1RN, IL4, IL6, IRAK1, LBP, LCE4A, LTA, MASP2, MBL2, MIF, MYLK, NFKB1, SERPINE1, TAGAP, TIRAP, TLR1, TLR2, TLR4, TLR5, TLR9, TNF, TNFRSF1B, TREM1, VDR

Column: 13054_2019_2313_MOESM7_ESM.docx-0-Gene_name
Caption: sepsis were found for 63 polymorphisms in 48 genes (p < 0.05) (Additional file **7**)  Table S4. Genetic associations with sepsis risk investigated in fewer than three studies. (DOCX 39 kb)
Genes (45): ACE, ADD1, AMPD1, ATG16L1, CARD8, CARD9, CCL2, CD14, CD40, CD86, CISH, CXCR2, DEFA1, FPR2, HLA-G, HMGB1, IFNG, IL12B, IL1B, IL21, IL4, IRAK1, IRAK3, IRAK4, LBP, LY96, MC1R, MMP13, MMP16, MT-ND1, MYD88, NAMPT, NLRP3, NOS3, PPARG, REL, SOCS7, TLR1, TLR4, TLR9, TNF, TOLLIP, TONSL, TREM1, VDR

Column: 13054_2019_2313_MOESM2_ESM.xls-Sheet1-Table_S1_Main_characteristics_of_studies_included
Caption: in this analysis. The characteristics of the eligible studies are shown in Additional file **2**  Table S1. Main characteristics of the studies included. (XLS 354 kb)
Genes (127): ACE, ADAM10, ADAM17, ADD1, ADRB1, ADRB2, AMPD1, APOE, ATG16L1, ATG2A, ATG2B, ATG5, ATG9B, BAG6, BPI, CALCA, CARD8, CARD9, CCHCR1, CCL2, CD14, CD40, CD58, CD86, CHIT1, CHRNA7, CISH, CPSF1, CRP, CXCL1, CXCL10, CXCL12, CXCL2, CXCL8, CXCR2, DDAH2, DEFA4, DEFB1, FCGR2A, FCGR3A, FCGR3B, FCN2, FPR2, FUT2, GPX1, HLA-G, HMGB1, HSP90AB1, IFNG, IL10, IL12B, IL12RB1, IL17A, IL18, IL1A, IL1B, IL2, IL21, IL27, IL4, IL4R, IL5, IL6, IL6R, IRAK1, IRAK4, IRGM, LAMP1, LAMP3, LBP, LCE4A, LST1, LY96, MASP2, MBL2, MDM2, MIF, MMP13, MMP16, MMP3, MMP8, MMP9, MYLK, NAMPT, NFKB1, NFKBIA, NFKBIL1, NLRP3, NOD1, NOS2, NOS3, NOTCH4, P2RX7, PECAM1, PPARA, PPARD, PPARG, PRSS1, REL, RELA, SERPINE1, SERPING1, SFTPB, SOCS2, SOCS3, SOCS4, SOCS5, SOCS6, SOCS7, SOD2, TAGAP, TIRAP, TLR1, TLR2, TLR4, TLR5, TLR6, TLR9, TNF, TNFRSF1A, TNFRSF1B, TOLLIP, TONSL, TREM1, VDR, VPS28, WIPI1

Column: 13054_2019_Article_2313.nxml--Genes
Caption: major results of the meta-analysis under three different genetic models are listed in Table **1**  Genetic variants nominally significantly associated with sepsis risk in meta-analysesTLR1TLR2LBPRAGENOD2MBL2TNFALTAIL1BIL6IL8IL10IFNGCXCL1CXCL12MIFFCGR2APAI-1ACELCE4ATAGAPVDRMIR608
Genes (21): ACE, CXCL1, CXCL12, CXCL8, FCGR2A, IFNG, IL10, IL1B, IL6, LBP, LCE4A, LTA, MBL2, MIF, NOD2, SERPINE1, TAGAP, TLR1, TLR2, TNF, VDR

Column: 13054_2019_2313_MOESM3_ESM.docx-0-Gene_Symbol
Caption: 1 shows the flow diagram detailing the process of trial identification and selection. Finally, **3**  Table S2. Characteristics of the genetic variants investigated for associations with the risk of sepsis. (DOCX 70 kb)
Genes (137): ACE, ADAM10, ADAM17, ADD1, ADRB1, ADRB2, AMPD1, APOA1, APOE, ATG10, ATG2A, ATG2B, ATG5, ATG9B, BAG6, BPI, CALCA, CARD8, CARD9, CASP12, CCHCR1, CCL2, CD14, CD40, CD58, CD86, CHIT1, CHRNA7, CISH, CLEC7A, CRP, CXCL1, CXCL10, CXCL12, CXCL2, DDAH2, DEFA1, DEFA4, DEFB1, F2, F5, F7, FCGR2A, FCN2, FPR2, GPX1, HLA-G, HMGB1, HMOX1, HSP90AB1, HSPA12A, HSPA1L, IFNG, IL10, IL12B, IL12RB1, IL17A, IL18, IL1A, IL1RN, IL2, IL21, IL27, IL4R, IL5, IL6, IL6R, IRAK1, IRAK4, IRGM, LAMP1, LAMP3, LBP, LCE4A, LST1, MASP2, MBL2, MC1R, MDM2, MIF, MMP1, MMP16, MMP3, MMP8, MMP9, MT-ND1, MYLK, NAMPT, NFKB1, NFKBIA, NFKBIL1, NLRP3, NOD1, NOD2, NOS2, NOS3, NOTCH4, P2RX7, PPARA, PPARD, PPARG, PROC, PROCR, PRSS1, REL, RELA, RNF175, SERPING1, SFTPB, SOCS2, SOCS3, SOCS4, SOCS5, SOCS6, SOCS7, SOD2, TAGAP, TF, TFPI, TIRAP, TLR1, TLR2, TLR4, TLR5, TLR6, TLR9, TNF, TNFRSF13B, TNFRSF13C, TNFRSF1A, TNFRSF1B, TOLLIP, TONSL, TREM1, VDR, VPS28, WIPI1
